Paper: PMC9767930 (part 5 of 6)
Source: Rummagene, which extracts columns of genes from supplementary tables. Genes are given as human symbols even where the study used another organism, and not in the table's order.

Column: 41398_2022_2279_MOESM2_ESM.xlsx-FO_D40vs26-Unnamed_1
Caption: Supplementary table 1
Genes (1035): A2M, ABCA4, ABCB1, ABHD16B, ABI3BP, ABLIM3, ACHE, ACSL1, ACSL6, ACTL6B, ADAMTS12, ADAMTS15, ADAMTS19, ADAMTS20, ADAMTS3, ADAMTS5, ADAMTS8, ADCY8, ADGRA1, ADGRB3, ADORA2B, ADRA1A, ADRA2A, ADRA2C, AGAP2, AIFM3, AKAP6, AKR1C1, AKR1C2, AKR1C3, ALDH1L2, ALOX15, ALPL, ALX1, ALX3, ALX4, AMER2, AMER3, AMIGO2, ANGPTL7, ANK2, ANK3, ANKRD44, ANKS1B, AP3B2, APBA1, APCDD1, ARC, ARHGAP10, ARHGAP23, ARHGAP24, ARHGDIG, ARHGEF3, ARPP21, ARRDC4, ART5, ASF1B, ASIC2, ASPHD1, ATCAY, ATOH7, ATP1A3, ATP1B2, ATP2B2, ATP2B3, ATP6V1G2, ATP8A2, AURKB, AVPR1B, AXIN2, B3GALT2, B3GALT9, B3GAT2, B4GALNT1, BAIAP2L1, BARHL1, BCAN, BCL11B, BCL2L2-PABPN1, BEGAIN, BEST1, BHLHE40, BHLHE41, BICDL1, BLCAP, BLM, BMP6, BRCA1, BRCA2, BRINP1, BRINP3, BRIP1, BRSK1, BSN, BTC, C11orf87, C11orf96, C1QL3, C1RL, C22orf42, C2orf72, C2orf80, C8orf34, CA12, CA4, CACNA1B, CACNA1E, CACNA1I, CACNG2, CADM3, CALB1, CALB2, CALCB, CALY, CAMK2B, CAMK2N2, CAPN6, CARMIL2, CARMIL3, CASQ1, CATSPERG, CBFA2T3, CBX2, CCDC170, CCDC184, CCDC80, CCDC92B, CCNE1, CCNI2, CCSER1, CD302, CD44, CD68, CDC20B, CDC45, CDC6, CDCA5, CDH13, CDH8, CDH9, CDK5R1, CDK5R2, CDKN1A, CDKN2D, CDON, CELF3, CELF4, CELF6, CEND1, CENPM, CENPU, CFC1, CFD, CGNL1, CHAF1A, CHAF1B, CHD5, CHEK1, CHGA, CHGB, CHRM2, CHST1, CHST2, CKMT1A, CKMT1B, CLDN5, CLN6, CLSPN, CLVS2, CNGB1, CNR1, CNRIP1, CNTN1, CNTN6, CNTNAP5, COBLL1, COL12A1, COL19A1, COL22A1, COL24A1, COL2A1, COL4A6, COL8A1, COL9A1, COLEC12, CORIN, CORO2B, COXFA4L2, CP, CPAMD8, CPEB1, CPEB2, CPEB3, CPEB4, CPED1, CPLX1, CPLX2, CPLX3, CPNE4, CPNE5, CPS1, CPXM2, CRB2, CREG2, CRHR2, CRYAB, CSF1R, CSMD3, CTDSP1, CTIF, CTSZ, CYGB, CYP11A1, CYP26A1, CYRIA, DAAM2, DACH2, DACT1, DCX, DDIAS, DDX60, DGAT2, DGKI, DHFR, DIO2, DIRAS2, DISP2, DLEU7, DLG2, DLGAP3, DMTN, DNAJC12, DNAJC6, DNER, DNM3, DOCK1, DOCK4, DOK5, DOK6, DPF1, DPF3, DPP6, DPYSL3, DRD1, DRP2, DSC2, DSCAML1, DSCC1, DSP, DTL, DTX1, DUSP26, DUSP8, E2F7, EDIL3, EDN3, EDNRB, EEF1A2, EFNA4, EGR1, ELAVL3, ELAVL4, ELFN2, ELK3, ELMOD1, EMID1, EMILIN1, EMX1, ENO3, ENTREP1, EPHA10, EPHA5, EPHA6, EPHA7, EPHB4, ERCC6L, ERG, ESPL1, ESRRG, EXO1, F12, F2RL1, F5, FABP3, FABP6, FAIM2, FAM107A, FAM133A, FAM13C, FAM216B, FAM219A, FAM43A, FAM78B, FANCD2, FANCI, FAXC, FBLL1, FBN2, FBXL16, FBXO41, FBXO6, FEN1, FGF14, FGF17, FGF18, FGF8, FIBCD1, FILIP1L, FNDC1, FNDC9, FOLR1, FOS, FOXC1, FOXC2, FOXD1, FOXD2, FREM1, FRMPD4, FRRS1L, FRY, FRZB, FSTL5, FUT9, FXYD7, FZD1, FZD4, FZD8, GABBR2, GABRA1, GABRA2, GABRA3, GABRA5, GABRB2, GABRB3, GABRG2, GAD1, GAD2, GALNT12, GALNT14, GALNT8, GALNT9, GALNTL6, GAREM1, GAS1, GASK1B, GBP1, GCNT1, GDA, GDAP1L1, GDF7, GDF9, GDPD5, GFOD1, GFRA2, GINS2, GINS4, GLI1, GLI2, GLI3, GLRA2, GLS2, GMNC, GNAO1, GNG2, GNG3, GNG4, GOLGA7B, GP1BB, GPA33, GPAT3, GPC3, GPC4, GPM6A, GPNMB, GPR12, GPR158, GPR176, GPR26, GPR61, GPR88, GPRIN1, GPRIN3, GREB1, GRIA1, GRIA2, GRID1, GRID2, GRIK2, GRIK3, GRIN1, GRIN2B, GRIN2D, GRIN3A, GRM1, GRM5, GUCA1A, GUCY1A2, GYG2, H2AX, HAP1, HAS2, HAS3, HBEGF, HCN2, HDC, HECW1, HEG1, HELLS, HERC3, HERC6, HES7, HEY2, HHIPL1, HLA-DPB1, HLA-DRA, HMCN1, HMGA2, HNRNPM, HOPX, HOXA3, HOXA5, HOXA6, HOXB2, HOXB3, HOXB4, HOXB5, HOXB6, HOXB7, HOXB8, HOXB9, HOXC5, HOXC6, HPCA, HPCAL4, HPGD, HPSE2, HRH2, HRK, HROB, HS3ST5, HS6ST3, HSF4, HSPA6, HSPG2, HTR2C, ICAM1, ICAM5, IFI30, IFI44, IFI44L, IFITM10, IGDCC3, IGF1, IGFBP7, IGSF11, IL11, IL13RA1, IL17RD, IL1RAPL2, IL4R, IL7, INA, INAVA, INHBB, INPP4B, INSC, INSYN2A, INSYN2B, IPCEF1, IQSEC3, IRAK2, ISL1, ISLR2, ISM2, ITGA4, ITGA5, ITGA9, ITM2A, JADE2, JAKMIP1, JAKMIP3, JPH3, JPH4, KAZALD1, KCNA2, KCNA5, KCNAB1, KCNC2, KCND3, KCNF1, KCNH1, KCNH3, KCNH4, KCNH5, KCNH7, KCNH8, KCNJ10, KCNJ3, KCNJ5, KCNJ6, KCNJ9, KCNK1, KCNK12, KCNK3, KCNK9, KCNMA1, KCNMB2, KCNQ2, KCNQ3, KCTD16, KIAA0319, KIAA0408, KIF21B, KIF24, KIF26B, KIF3C, KIF4A, KIF5A, KIFC2, KIRREL3, KLF7, KLHL1, KLHL4, KRT222, KRTAP5-1, L1CAM, LAMA1, LAMB1, LBH, LCNL1, LCTL, LDB2, LGALS1, LHFPL4, LHX1, LHX8, LHX9, LIFR, LIM2, LIMCH1, LIN28A, LIN28B, LINC02210-CRHR1, LIPT2, LMOD1, LMTK3, LMX1B, LONRF2, LOXL2, LRFN2, LRRC3B, LRRC55, LRRC7, LRRN3, LRRTM2, LRRTM3, LRTM2, LSR, LURAP1L, LUZP2, LXN, MAMDC2, MANEAL, MAOA, MAPT, MARCHF4, MASP1, MAST1, MATN3, MCM10, MCM2, MCM3, MCM4, MCM5, MCM6, MCM7, MDK, MECOM, MEIS2, MEOX1, MFRP, MFSD6, MGAT4C, MGAT5B, MICAL2, MITF, MLC1, MLIP, MLLT11, MME, MMP17, MMP24, MMRN1, MND1, MTSS1, MXD1, MXRA5, MYBL2, MYLK, MYOM2, MYT1, MYT1L, NALCN, NAP1L5, NAPB, NAT16, NCAM1, NCAM2, NCAN, NCAPH, NDNF, NDRG4, NDST3, NECAP1, NEFH, NEGR1, NELL1, NEURL1, NEUROD2, NEUROD6, NEUROG1, NEUROG2, NFASC, NID1, NID2, NIM1K, NKAIN2, NKX6-1, NMNAT2, NOL3, NOL4, NPAS2, NPNT, NPR3, NPTXR, NPY2R, NR1I3, NR6A1, NRSN1, NRXN1, NSG1, NSG2, NTRK2, NTRK3, NTS, NTSR1, NUTM2F, NWD2, NYAP2, OC90, OGN, OLFM1, OLFML2A, OLFML3, OMG, OPTN, ORC1, OTX1, OVGP1, P2RX2, PABPC1L2A, PAK5, PANX2, PCDH10, PCDH11X, PCDH11Y, PCDH17, PCDH20, PCNA, PCOLCE, PCP4L1, PCSK1N, PCSK2, PDE1A, PDE4D, PDIA2, PDLIM3, PDZRN4, PENK, PFAS, PGM2L1, PHACTR3, PHF24, PI15, PID1, PITPNM3, PIWIL2, PKHD1, PKIA, PKN3, PLA2G4C, PLCL1, PLCXD3, PLD2, PLEKHA4, PLEKHG4B, PLP1, PLP2, PLPPR1, PLPPR2, PLPPR4, PLPPR5, PLSCR1, PLXNA4, PLXNB3, PMCH, PNMA5, PNMA6F, POLA2, POLD1, POLQ, POU2F2, POU6F1, PPEF1, PPFIA2, PPFIA3, PPM1J, PPP1R16B, PPP1R1B, PPP2R2B, PPP2R2C, PPP2R5B, PPP3CC, PRCD, PRDM12, PRDM8, PRKCA, PRKCQ, PRLR, PRND, PRNP, PRRT4, PRRX2, PRSS33, PRTG, PSD2, PTGDR2, PTGDS, PTGER3, PTH1R, PTPN5, PTPRC, PTPRE, PTPRN, PTPRR, PVALB, PYGM, PYROXD2, RAB33A, RAB3A, RAB3C, RAB6B, RABGAP1L, RAD51, RAD54L, RALYL, RAMP1, RAPGEF4, RAPGEF5, RARRES2, RASD2, RASGEF1B, RASGRF1, RBFOX3, RBPMS, RCAN2, RECQL4, REEP1, RELL2, RETREG1, RFPL2, RGMB, RGS17, RGS5, RGS7, RGS8, RGS9, RHOJ, RIMS1, RIMS4, RIPOR2, RIPPLY3, RMI2, RNASEH2A, RNF112, ROBO2, ROR1, RPE65, RPH3A, RPS6KL1, RRAD, RSPO1, RTKN, RTN1, RTP1, RUNDC3A, RUNDC3B, RXRG, RYR2, SALL4, SAMD3, SCAMP5, SCG2, SCG3, SCN2A, SCN3A, SCN3B, SCN9A, SCRT1, SCRT2, SCUBE3, SDSL, SELENBP1, SEMA4A, SEPTIN3, SEPTIN4, SEPTIN5, SERPINE1, SEZ6, SEZ6L, SFRP1, SFRP2, SFRP4, SFRP5, SFXN3, SGIP1, SGK1, SGMS2, SGPP2, SH3GL2, SH3GL3, SH3KBP1, SHANK2, SHBG, SHISA7, SHISAL1, SHMT1, SHOX2, SIAH3, SIX2, SKA3, SLA, SLC12A5, SLC13A4, SLC16A7, SLC17A6, SLC17A8, SLC1A1, SLC1A2, SLC24A2, SLC24A3, SLC24A4, SLC25A10, SLC25A13, SLC2A5, SLC3A1, SLC40A1, SLC43A3, SLC46A3, SLC4A10, SLC6A1, SLC6A15, SLC6A17, SLC6A5, SLC7A14, SLC8A1, SLC8A2, SLC8A3, SLCO5A1, SLIT1, SLIT2, SLIT3, SLITRK1, SLITRK3, SMARCA2, SMIM18, SMIM32, SMPD3, SMYD2, SNAP25, SNAP91, SNCA, SNCB, SNPH, SNTG1, SORBS1, SP5, SPHK1, SPHKAP, SPNS2, SPRY1, SPTB, SPTBN4, SPTLC3, SRRM3, SSC4D, SSTR1, STARD5, STAT6, STK32A, STK32B, STMN2, STMN4, STRC, STX1A, STXBP1, STXBP5L, SULT4A1, SUSD4, SUV39H1, SV2B, SVOP, SYN1, SYN2, SYN3, SYNDIG1, SYNGR3, SYNPO, SYP, SYT1, SYT13, SYT15B, SYT16, SYT3, TACR1, TACR3, TAF4B, TAFA1, TAL1, TAL2, TAP1, TBR1, TBX15, TBXAS1, TC2N, TCIM, TEAD4, TEDC2, TENM1, TENT5C, TERF2IP, TFAP2E, TFR2, THBS1, THSD1, THSD4, TIMELESS, TIMP3, TK1, TLCD3B, TLL1, TM6SF1, TMEFF2, TMEM119, TMEM130, TMEM132B, TMEM132C, TMEM132D, TMEM145, TMEM151A, TMEM151B, TMEM158, TMEM163, TMEM196, TMEM229B, TMEM271, TMEM35A, TMEM59L, TMEM63C, TMEM74B, TMOD2, TNFRSF11B, TNFRSF6B, TNFSF9, TNR, TNS3, TONSL, TP53I3, TPBG, TPPP, TRABD2B, TRAIP, TRH, TRIB3, TRIL, TRIM22, TRIM67, TRIM71, TRIM9, TSPAN7, TTBK1, TTC9B, TTF2, TUBA4A, TUBB2A, TUBB4A, TWIST1, TXNIP, TYMS, TYR, UAP1L1, UBE2QL1, UHRF1, ULBP2, UNC13A, UNC79, USP44, VASH2, VRK2, VSNL1, VSTM2A, VSTM2B, VWA5B2, VWC2L, WDHD1, WDR47, WFIKKN1, WNT1, WNT3A, WNT4, WNT8B, WNT9A, XKR4, XKR7, XKR8, ZBTB7C, ZCCHC12, ZDHHC22, ZFP36, ZFPM2, ZNF25, ZNF503, ZNF540, ZNF804A, ZWINT

Column: 41398_2022_2279_MOESM2_ESM.xlsx-FO_D40vs26-Unnamed_2; 41398_2022_2279_MOESM2_ESM.xlsx-FO_D40vs26-Unnamed_3
Caption: Supplementary table 1
Genes (1029): A2M, ABCA4, ABCB1, ABHD16B, ABI3BP, ABLIM3, ACHE, ACSL1, ACSL6, ACTL6B, ADAMTS12, ADAMTS15, ADAMTS19, ADAMTS20, ADAMTS3, ADAMTS5, ADAMTS8, ADCY8, ADGRA1, ADGRB3, ADORA2B, ADRA1A, ADRA2A, ADRA2C, AGAP2, AIFM3, AKAP6, AKR1C1, AKR1C2, AKR1C3, ALDH1L2, ALOX15, ALPL, ALX1, ALX3, ALX4, AMER2, AMER3, AMIGO2, ANGPTL7, ANK2, ANK3, ANKRD44, ANKS1B, AP3B2, APBA1, APCDD1, ARC, ARHGAP10, ARHGAP23, ARHGAP24, ARHGDIG, ARHGEF3, ARPP21, ARRDC4, ART5, ASF1B, ASIC2, ASPHD1, ATCAY, ATOH7, ATP1A3, ATP1B2, ATP2B2, ATP2B3, ATP6V1G2, ATP8A2, AURKB, AVPR1B, AXIN2, B3GALT2, B3GAT2, B4GALNT1, BAIAP2L1, BARHL1, BCAN, BCL11B, BCL2L2-PABPN1, BEGAIN, BEST1, BHLHE40, BHLHE41, BICDL1, BLCAP, BLM, BMP6, BRCA1, BRCA2, BRINP1, BRINP3, BRIP1, BRSK1, BSN, BTBD8, BTC, C11orf87, C11orf96, C1QL3, C1RL, C22orf42, C2orf72, C2orf80, C8orf34, CA12, CA4, CACNA1B, CACNA1E, CACNA1I, CACNG2, CADM3, CALB1, CALB2, CALCB, CALY, CAMK2B, CAMK2N2, CAPN6, CARMIL2, CARMIL3, CASQ1, CATSPERG, CBFA2T3, CBX2, CCDC170, CCDC184, CCDC80, CCNE1, CCNI2, CCSER1, CD302, CD44, CD68, CDC20B, CDC45, CDC6, CDCA5, CDH13, CDH8, CDH9, CDK5R1, CDK5R2, CDKN1A, CDKN2D, CDON, CELF3, CELF4, CELF6, CEND1, CENPM, CENPU, CFC1, CFD, CGNL1, CHAF1A, CHAF1B, CHD5, CHEK1, CHGA, CHGB, CHRM2, CHST1, CHST2, CKMT1A, CKMT1B, CLDN5, CLN6, CLSPN, CLVS2, CNGB1, CNR1, CNRIP1, CNTN1, CNTN6, CNTNAP5, COBLL1, COL12A1, COL19A1, COL22A1, COL24A1, COL2A1, COL4A6, COL8A1, COL9A1, COLEC12, CORIN, CORO2B, COXFA4L2, CP, CPAMD8, CPEB1, CPEB2, CPEB3, CPEB4, CPED1, CPLX1, CPLX2, CPLX3, CPNE4, CPNE5, CPS1, CPXM2, CRB2, CREG2, CRHR2, CRYAB, CSF1R, CSMD3, CTDSP1, CTIF, CTSZ, CYGB, CYP11A1, CYP26A1, CYRIA, DAAM2, DACH2, DACT1, DCX, DDIAS, DDX60, DGAT2, DGKI, DHFR, DIO2, DIRAS2, DISP2, DLEU7, DLG2, DLGAP3, DMTN, DNAJC12, DNAJC6, DNER, DNM3, DOCK1, DOCK4, DOK5, DOK6, DPF1, DPF3, DPP6, DPYSL3, DRD1, DRP2, DSC2, DSCAML1, DSCC1, DSP, DTL, DTX1, DUSP26, DUSP8, E2F7, EDIL3, EDN3, EDNRB, EEF1A2, EFNA4, EGR1, ELAVL3, ELAVL4, ELFN2, ELK3, ELMOD1, EMID1, EMILIN1, EMX1, ENO3, ENTREP1, EPHA10, EPHA5, EPHA6, EPHA7, EPHB4, ERCC6L, ERG, ESPL1, ESRRG, EXO1, F12, F2RL1, F5, FABP3, FABP6, FAIM2, FAM107A, FAM133A, FAM13C, FAM216B, FAM219A, FAM43A, FAM78B, FANCD2, FANCI, FAXC, FBLL1, FBN2, FBXL16, FBXO41, FBXO6, FEN1, FGF14, FGF17, FGF18, FGF8, FIBCD1, FILIP1L, FNDC1, FNDC9, FOLR1, FOS, FOXC1, FOXC2, FOXD1, FOXD2, FREM1, FRMPD4, FRRS1L, FRY, FRZB, FSTL5, FUT9, FXYD7, FZD1, FZD4, FZD8, GABBR2, GABRA1, GABRA2, GABRA3, GABRA5, GABRB2, GABRB3, GABRG2, GAD1, GAD2, GALNT12, GALNT14, GALNT8, GALNT9, GALNTL6, GAREM1, GAS1, GASK1B, GBP1, GCNT1, GDA, GDAP1L1, GDF7, GDF9, GDPD5, GFOD1, GFRA2, GINS2, GINS4, GLI1, GLI2, GLI3, GLRA2, GLS2, GMNC, GNAO1, GNG2, GNG3, GNG4, GOLGA7B, GP1BB, GPA33, GPAT3, GPC3, GPC4, GPM6A, GPNMB, GPR12, GPR158, GPR176, GPR26, GPR61, GPR88, GPRIN1, GPRIN3, GREB1, GRIA1, GRIA2, GRID1, GRID2, GRIK2, GRIK3, GRIN1, GRIN2B, GRIN2D, GRIN3A, GRM1, GRM5, GUCA1A, GUCY1A2, GYG2, H2AX, HAP1, HAS2, HAS3, HBEGF, HCN2, HDC, HECW1, HEG1, HELLS, HERC3, HERC6, HES7, HEY2, HHIPL1, HLA-DPB1, HLA-DRA, HMCN1, HMGA2, HNRNPM, HOPX, HOXA3, HOXA5, HOXA6, HOXB2, HOXB3, HOXB4, HOXB5, HOXB6, HOXB7, HOXB8, HOXB9, HOXC5, HOXC6, HPCA, HPCAL4, HPGD, HPSE2, HRH2, HRK, HROB, HS3ST5, HS6ST3, HSF4, HSPA6, HSPG2, HTR2C, ICAM1, ICAM5, IFI30, IFI44, IFI44L, IFITM10, IGDCC3, IGF1, IGFBP7, IGSF11, IL11, IL13RA1, IL17RD, IL1RAPL2, IL4R, IL7, INA, INAVA, INHBB, INPP4B, INSC, INSYN2A, INSYN2B, IPCEF1, IQSEC3, IRAK2, ISL1, ISLR2, ISM2, ITGA4, ITGA5, ITGA9, ITM2A, JADE2, JAKMIP1, JAKMIP3, JPH3, JPH4, KAZALD1, KCNA2, KCNA5, KCNAB1, KCNC2, KCND3, KCNF1, KCNH1, KCNH3, KCNH4, KCNH5, KCNH7, KCNH8, KCNJ10, KCNJ3, KCNJ5, KCNJ6, KCNJ9, KCNK1, KCNK12, KCNK3, KCNK9, KCNMA1, KCNMB2, KCNQ2, KCNQ3, KCTD16, KIAA0319, KIAA0408, KIF21B, KIF24, KIF26B, KIF3C, KIF4A, KIF5A, KIFC2, KIRREL3, KLF7, KLHL1, KLHL4, KRT222, KRTAP5-1, L1CAM, LAMA1, LAMB1, LBH, LCNL1, LCTL, LDB2, LGALS1, LHFPL4, LHX1, LHX8, LHX9, LIFR, LIM2, LIMCH1, LIN28A, LIN28B, LINC02210-CRHR1, LIPT2, LMOD1, LMTK3, LMX1B, LONRF2, LOXL2, LRFN2, LRRC3B, LRRC55, LRRC7, LRRN3, LRRTM2, LRRTM3, LRTM2, LSR, LURAP1L, LUZP2, LXN, MAMDC2, MANEAL, MAOA, MAPT, MASP1, MAST1, MATN3, MCM10, MCM2, MCM3, MCM4, MCM5, MCM6, MCM7, MDK, MECOM, MEIS2, MEOX1, MFRP, MFSD6, MGAT4C, MGAT5B, MICAL2, MITF, MLC1, MLIP, MLLT11, MME, MMP17, MMP24, MMRN1, MND1, MTSS1, MXD1, MXRA5, MYBL2, MYLK, MYOM2, MYT1, MYT1L, NALCN, NAP1L5, NAPB, NAT16, NCAM1, NCAM2, NCAN, NCAPH, NDNF, NDRG4, NDST3, NECAP1, NEFH, NEGR1, NELL1, NEURL1, NEUROD2, NEUROD6, NEUROG1, NEUROG2, NFASC, NID1, NID2, NIM1K, NKAIN2, NKX6-1, NMNAT2, NOL3, NOL4, NPAS2, NPNT, NPR3, NPTXR, NPY2R, NR1I3, NR6A1, NRSN1, NRXN1, NSG1, NSG2, NTRK2, NTRK3, NTS, NTSR1, NUTM2F, NWD2, NYAP2, OC90, OGN, OLFM1, OLFML2A, OLFML3, OMG, OPTN, ORC1, OTX1, OVGP1, P2RX2, PABPC1L2A, PAK5, PAK6, PANX2, PCDH10, PCDH11X, PCDH11Y, PCDH17, PCDH20, PCNA, PCOLCE, PCP4L1, PCSK1N, PCSK2, PDE1A, PDE4D, PDIA2, PDLIM3, PDZRN4, PENK, PFAS, PGM2L1, PHACTR3, PHF24, PI15, PID1, PITPNM3, PIWIL2, PKHD1, PKIA, PKN3, PLA2G4C, PLCL1, PLCXD3, PLD2, PLEKHA4, PLEKHG4B, PLP1, PLP2, PLPPR1, PLPPR2, PLPPR4, PLPPR5, PLSCR1, PLXNA4, PLXNB3, PMCH, PNMA5, PNMA6F, POLA2, POLD1, POLQ, POU2F2, POU6F1, PPEF1, PPFIA2, PPFIA3, PPM1J, PPP1R16B, PPP1R1B, PPP2R2B, PPP2R2C, PPP2R5B, PPP3CC, PRCD, PRDM12, PRDM8, PRKCA, PRKCQ, PRLR, PRND, PRNP, PRRT4, PRRX2, PRSS33, PRTG, PSD2, PTGDR2, PTGDS, PTGER3, PTH1R, PTPN5, PTPRC, PTPRE, PTPRN, PTPRR, PVALB, PYGM, PYROXD2, RAB33A, RAB3A, RAB3C, RAB6B, RABGAP1L, RAD51, RAD54L, RALYL, RAMP1, RAPGEF4, RAPGEF5, RARRES2, RASD2, RASGEF1B, RASGRF1, RBFOX3, RBPMS, RCAN2, RECQL4, REEP1, RELL2, RETREG1, RFPL2, RGMB, RGS17, RGS5, RGS7, RGS8, RGS9, RHOJ, RIMS1, RIMS4, RIPOR2, RIPPLY3, RMI2, RNASEH2A, RNF112, ROBO2, ROR1, RPE65, RPH3A, RPS6KL1, RRAD, RSPO1, RTKN, RTN1, RTP1, RUNDC3A, RUNDC3B, RXRG, RYR2, SALL4, SAMD3, SCAMP5, SCG2, SCG3, SCN2A, SCN3A, SCN3B, SCN9A, SCRT1, SCRT2, SCUBE3, SDSL, SELENBP1, SEMA4A, SERPINE1, SEZ6, SEZ6L, SFRP1, SFRP2, SFRP4, SFRP5, SFXN3, SGIP1, SGK1, SGMS2, SGPP2, SH3GL2, SH3GL3, SH3KBP1, SHANK2, SHBG, SHISA7, SHISAL1, SHMT1, SHOX2, SIAH3, SIX2, SKA3, SLA, SLC12A5, SLC13A4, SLC16A7, SLC17A6, SLC17A8, SLC1A1, SLC1A2, SLC24A2, SLC24A3, SLC24A4, SLC25A10, SLC25A13, SLC2A5, SLC3A1, SLC40A1, SLC43A3, SLC46A3, SLC4A10, SLC6A1, SLC6A15, SLC6A17, SLC6A5, SLC7A14, SLC8A1, SLC8A2, SLC8A3, SLCO5A1, SLIT1, SLIT2, SLIT3, SLITRK1, SLITRK3, SMARCA2, SMIM18, SMIM32, SMPD3, SMYD2, SNAP25, SNAP91, SNCA, SNCB, SNPH, SNTG1, SORBS1, SP5, SPHK1, SPHKAP, SPNS2, SPRY1, SPTB, SPTBN4, SPTLC3, SRRM3, SSC4D, SSTR1, STARD5, STAT6, STK32A, STK32B, STMN2, STMN4, STRC, STX1A, STXBP1, STXBP5L, SULT4A1, SUSD4, SUV39H1, SV2B, SVOP, SYN1, SYN2, SYN3, SYNDIG1, SYNGR3, SYNPO, SYP, SYT1, SYT13, SYT16, SYT3, TACR1, TACR3, TAF4B, TAFA1, TAL1, TAL2, TAP1, TBR1, TBX15, TBXAS1, TC2N, TCIM, TEAD4, TEDC2, TENM1, TENT5C, TERF2IP, TFAP2E, TFR2, THBS1, THSD1, THSD4, TIMELESS, TIMP3, TK1, TLCD3B, TLL1, TM6SF1, TMEFF2, TMEM119, TMEM130, TMEM132B, TMEM132C, TMEM132D, TMEM145, TMEM151A, TMEM151B, TMEM158, TMEM163, TMEM196, TMEM229B, TMEM35A, TMEM59L, TMEM63C, TMEM74B, TMOD2, TNFRSF11B, TNFRSF6B, TNFSF9, TNR, TNS3, TONSL, TP53I3, TPBG, TPPP, TRABD2B, TRAIP, TRH, TRIB3, TRIL, TRIM22, TRIM67, TRIM71, TRIM9, TSPAN7, TTBK1, TTC9B, TTF2, TUBA4A, TUBB2A, TUBB4A, TWIST1, TXNIP, TYMS, TYR, UAP1L1, UBE2QL1, UHRF1, ULBP2, UNC13A, UNC79, USP44, VASH2, VRK2, VSNL1, VSTM2A, VSTM2B, VWA5B2, VWC2L, WDHD1, WDR47, WFIKKN1, WNT1, WNT3A, WNT4, WNT8B, WNT9A, XKR4, XKR7, XKR8, ZBTB7C, ZCCHC12, ZDHHC22, ZFP36, ZFPM2, ZNF25, ZNF503, ZNF540, ZNF804A, ZWINT

Column: 41398_2022_2279_MOESM2_ESM.xlsx-FO_D54vs40-Unnamed_1
Caption: Supplementary table 1
Genes (406): A2M, ABHD16B, ACOX2, ACP3, ADAMTS5, ADM, ADRA2A, ADRB1, AIFM3, ALDOA, ALOX15, ANGPTL4, ANKRD1, ANKRD37, ANKRD65, ANKS4B, ANP32B, ANXA2R, APOE, AQP1, ARL6IP4, ARRDC2, ARX, ASF1A, ATF3, ATF4, ATP5F1D, ATP6V1C2, AVPI1, B3GALT2, BAD, BAG1, BAG3, BBC3, BBLN, BCAN, BEX5, BHLHE40, BHLHE41, BLACAT1, BNIP3, BORCS6, C11orf96, C21orf91, CAVIN1, CCBE1, CCDC124, CCDC85B, CCL16, CCN1, CCNJ, CDC20B, CDH20, CEBPD, CEMIP2, CENPX, CEP295NL, CERS1, CFI, CHPF, CIART, CLEC7A, CLP1, CLTB, CNR1, COL11A2, COL18A1, COL23A1, COMMD4, COX4I1, COX5B, CPLX3, CRX, CRYAB, CRYM, CSRNP1, CTSD, CTSV, CYP26A1, CYP26B1, DAND5, DAPK2, DBP, DCDC1, DDIT3, DDIT4, DDT, DEPP1, DGCR6L, DHRS3, DICER1, DLL1, DLX1, DLX2, DLX5, DLX6, DMRTA1, DNAJB1, DNLZ, DPP7, DRAP1, DUSP5, EBF2, ECSIT, EDEM3, EDNRA, EFEMP2, EFHC2, EFNB2, EGFL7, EGR1, EGR3, EIF3C, EMC9, ENO1, EPHA3, EPHA7, FAM110D, FAM162A, FAM174C, FAM217B, FAT4, FBXO32, FEM1A, FEZF1, FGF8, FOS, FOSB, FOXO6, GAD2, GADD45B, GADD45GIP1, GAMT, GBX2, GCM1, GDF7, GLI1, GLIPR1, GMNC, GNG8, GP1BB, GPR35, GPR75, GRIK3, GSN, GSX2, GUK1, GZMA, H1-2, H1-3, H1-4, H2AC11, H2AC6, H2AC8, H2BC11, H2BC18, H2BC21, H2BC26, H2BC7, H2BC8, H3C10, H4C5, HES4, HILPDA, HK2, HLF, HMGA2, HMOX1, HMX1, HPCA, HRAS, HSP90AA1, HSPA1A, HSPA1B, HSPA5, HSPA6, HSPB1, HSPH1, IDI1, IER3, IER5L, IFI6, IFT70B, IGDCC3, IGF2BP3, IGFBP2, IGFBP6, IGSF6, IMPG2, IRX1, ISG15, JOSD2, JUN, JUNB, JUND, KDM3A, KIFC2, KLF9, KLLN, LAMTOR4, LGI1, LIN28B, LMNA, LRRC9, LRRN1, LRTM1, LYN, MAFF, MAGEA10, MAP10, MAP3K15, MAP4K1, MAS1, MASP2, MAT2A, MGLL, MIF, MMRN1, MPP4, MRPL23, MRPL54, MS4A10, MSRA, MT1F, MT1X, MT2A, MT3, MTFP1, MX1, MYB, MYL5, MYL6B, MYO3B, MZT2B, NANOG, NDST4, NECTIN4, NEUROD2, NFKBIL1, NIM1K, NME2, NOCT, NOL3, NOP53, NPAS4, NR1D1, NR4A1, NTRK1, NUDT12, OAS3, OLFM3, P2RX7, P4HA1, PABPC4L, PAPPA, PARP10, PAX2, PAXX, PCDH20, PCDHA7, PCSK1, PCSK1N, PDK1, PFKFB3, PFKP, PGK1, PHOSPHO2, PIERCE2, PIM1, PIM3, PIPOX, PKM, PKN1, PLP1, PLXNB3, PNP, PNPLA3, POLD4, POLR3B, POMC, PPCDC, PPM1N, PPP1R15A, PPP1R3G, PRKCSH, PRSS51, PRTG, PTGDS, PTH2, PTN, RAB13, RAB3IL1, RAB6D, RAMP1, RASSF1, RASSF7, RAX, RBP1, RBP3, RENBP, REX1BD, RGPD5, RIBC2, RIMBP3C, RND1, RNF103-CHMP3, ROBO3, ROMO1, RPL18, RPL36, RPLP2, RPS15, RPS19BP1, RPS9, RRAD, RTBDN, RTN4RL2, S100B, SACS, SAP30, SAT2, SCAND1, SCRG1, SCUBE3, SCX, SDF2L1, SEMA3B, SERPINA3, SERPINE1, SERPINH1, SERPINI2, SH2D3A, SH3RF2, SIRT6, SLC16A3, SLC17A7, SLC22A9, SLC26A8, SLC2A1, SLC2A3, SLC38A5, SLC3A2, SLC4A2, SLC4A7, SLX1A, SMPDL3B, SNCB, SP8, SPARCL1, SPNS1, SPOCD1, SPP1, SRPK3, ST18, STC1, STC2, STMN4, SULT1E1, TACR3, TBC1D3D, TCEAL9, TCIM, TFAP4, TFEB, THAP2, TIGD4, TM4SF1, TMEM156, TMEM160, TMIE, TMPRSS11B, TMSB10, TNFAIP3, TNFRSF6B, TNIP1, TPD52L1, TPGS1, TPI1, TSLIG3C, TSPAN19, TSPYL2, UBTD1, UBXN1, URB2, USHBP1, USP44, USP51, VAX2, VEGFA, VPS37D, VSTM2B, VTN, WDCP, WDR5B, WNT3A, WSB1, ZFAND2A, ZNF107, ZNF253, ZNF428, ZNF474, ZNF594, ZNF730, ZNF737, ZNF845, ZNHIT1

Column: 41398_2022_2279_MOESM2_ESM.xlsx-FO_D54vs40-Unnamed_2
Caption: Supplementary table 1
Genes (407): A2M, ABHD16B, ACOX2, ACP3, ADAMTS5, ADM, ADRA2A, ADRB1, AIFM3, ALDOA, ALOX15, ANGPTL4, ANKRD1, ANKRD37, ANKRD65, ANKS4B, ANP32B, ANXA2R, APOE, AQP1, ARL6IP4, ARRDC2, ARX, ASF1A, ATF3, ATF4, ATP5F1D, ATP6V1C2, AVPI1, B3GALT2, BAD, BAG1, BAG3, BBC3, BBLN, BCAN, BEX5, BHLHE40, BHLHE41, BLACAT1, BNIP3, BORCS6, C11orf96, C21orf91, CAVIN1, CCBE1, CCDC124, CCDC85B, CCL16, CCN1, CCNJ, CDC20B, CDH20, CEBPD, CEMIP2, CENPX, CEP295NL, CERS1, CFI, CHPF, CIART, CLEC7A, CLP1, CLTB, CNR1, COL11A2, COL18A1, COL23A1, COMMD4, COX4I1, COX5B, CPLX3, CRX, CRYAB, CRYM, CSRNP1, CTSD, CTSV, CYP26A1, CYP26B1, DAND5, DAPK2, DBP, DCDC1, DDIT3, DDIT4, DDT, DEPP1, DGCR6L, DHRS3, DICER1, DLL1, DLX1, DLX2, DLX5, DLX6, DMRTA1, DNAJB1, DNLZ, DPP7, DRAP1, DUSP5, EBF2, ECSIT, EDEM3, EDNRA, EFEMP2, EFHC2, EFNB2, EGFL7, EGR1, EGR3, EIF3C, EMC9, ENO1, EPHA3, EPHA7, FAM110D, FAM162A, FAM174C, FAM217B, FAT4, FBXO32, FEM1A, FEZF1, FGF8, FOS, FOSB, FOXO6, GAD2, GADD45B, GADD45GIP1, GAMT, GBX2, GCM1, GDF7, GLI1, GLIPR1, GMNC, GNG8, GP1BB, GPR35, GPR75, GRIK3, GSN, GSX2, GUK1, GZMA, H1-2, H1-3, H1-4, H2AC11, H2AC19, H2AC6, H2AC8, H2BC11, H2BC18, H2BC21, H2BC26, H3C10, H4C5, HES4, HILPDA, HK2, HLF, HMGA2, HMOX1, HMX1, HPCA, HRAS, HSP90AA1, HSPA1A, HSPA1B, HSPA5, HSPA6, HSPB1, HSPH1, IDI1, IER3, IER5L, IFI6, IGDCC3, IGF2BP3, IGFBP2, IGFBP6, IGSF6, IMPG2, IRX1, ISG15, JOSD2, JUN, JUNB, JUND, KDM3A, KIFC2, KLF9, KLLN, LAMTOR4, LGI1, LIN28B, LMNA, LRRC9, LRRN1, LRTM1, LYN, MAFF, MAGEA10, MAP10, MAP3K15, MAP4K1, MAS1, MASP2, MAT2A, MGLL, MIF, MMRN1, MPP4, MRPL23, MRPL54, MS4A10, MSRA, MT-ND1, MT-ND5, MT-ND6, MT1F, MT1X, MT2A, MT3, MTFP1, MX1, MYB, MYL5, MYL6B, MYO3B, MZT2B, NANOG, NBL1, NDST4, NECTIN4, NEUROD2, NFKBIL1, NIM1K, NME2, NOCT, NOL3, NOP53, NPAS4, NR1D1, NR4A1, NTRK1, NUDT12, OAS3, OLFM3, P2RX7, P4HA1, PABPC4L, PAPPA, PARP10, PAX2, PAXX, PCDH20, PCDHA7, PCSK1, PCSK1N, PDK1, PFKFB3, PFKP, PGK1, PHOSPHO2, PIERCE2, PIM1, PIM3, PIPOX, PKM, PKN1, PLP1, PLXNB3, PNP, PNPLA3, POLD4, POLR3B, POMC, PPCDC, PPM1N, PPP1R15A, PPP1R3G, PRKCSH, PRSS51, PRTG, PTGDS, PTH2, PTN, RAB13, RAB3IL1, RAMP1, RASSF1, RASSF7, RAX, RBP1, RBP3, RENBP, REX1BD, RGPD5, RIBC2, RIMBP3C, RND1, RNF103-CHMP3, ROBO3, ROMO1, RPL18, RPL36, RPLP2, RPS15, RPS19BP1, RPS9, RRAD, RTBDN, RTN4RL2, S100B, SACS, SAP30, SAT2, SCAND1, SCRG1, SCUBE3, SCX, SDF2L1, SEMA3B, SERPINA3, SERPINE1, SERPINH1, SERPINI2, SH2D3A, SH3RF2, SIRT6, SLC16A3, SLC17A7, SLC22A9, SLC26A8, SLC2A1, SLC2A3, SLC38A5, SLC3A2, SLC4A2, SLC4A7, SLX1A, SMPDL3B, SNCB, SP8, SPARCL1, SPNS1, SPOCD1, SPP1, SRPK3, ST18, STC1, STC2, STMN4, SULT1E1, TACR3, TBC1D3D, TCEAL9, TCIM, TFAP4, TFEB, THAP2, TIGD4, TM4SF1, TMEM156, TMEM160, TMIE, TMPRSS11B, TMSB10, TNFAIP3, TNFRSF6B, TNIP1, TPD52L1, TPGS1, TPI1, TSLIG3C, TSPAN19, TSPYL2, UBTD1, UBXN1, URB2, USHBP1, USP44, USP51, VAX2, VEGFA, VPS37D, VSTM2B, VTN, WDCP, WDR5B, WNT3A, WSB1, ZFAND2A, ZNF107, ZNF253, ZNF428, ZNF474, ZNF594, ZNF730, ZNF737, ZNF845, ZNHIT1

Column: 41398_2022_2279_MOESM2_ESM.xlsx-FO_D54vs40-Unnamed_3
Caption: Supplementary table 1
Genes (408): A2M, ABHD16B, ACOX2, ACP3, ADAMTS5, ADM, ADRA2A, ADRB1, AIFM3, ALDOA, ALOX15, ANGPTL4, ANKRD1, ANKRD37, ANKRD65, ANKS4B, ANP32B, ANXA2R, APOE, AQP1, ARL6IP4, ARRDC2, ARX, ASF1A, ATF3, ATF4, ATP5F1D, ATP6V1C2, AVPI1, B3GALT2, BAD, BAG1, BAG3, BBC3, BBLN, BCAN, BEX5, BHLHE40, BHLHE41, BLACAT1, BNIP3, BORCS6, C11orf96, C21orf91, CAVIN1, CCBE1, CCDC124, CCDC85B, CCL16, CCN1, CCNJ, CDC20B, CDH20, CEBPD, CEMIP2, CENPX, CEP295NL, CERS1, CFI, CHPF, CIART, CLEC7A, CLP1, CLTB, CNR1, COL11A2, COL18A1, COL23A1, COMMD4, COX4I1, COX5B, CPLX3, CRX, CRYAB, CRYM, CSRNP1, CTSD, CTSV, CYP26A1, CYP26B1, DAND5, DAPK2, DBP, DCDC1, DDIT3, DDIT4, DDT, DEPP1, DGCR6L, DHRS3, DICER1, DLL1, DLX1, DLX2, DLX5, DLX6, DMRTA1, DNAJB1, DNLZ, DPP7, DRAP1, DUSP5, EBF2, ECSIT, EDEM3, EDNRA, EFEMP2, EFHC2, EFNB2, EGFL7, EGR1, EGR3, EIF3C, EMC9, ENO1, EPHA3, EPHA7, FAM110D, FAM162A, FAM174C, FAM217B, FAT4, FBXO32, FEM1A, FEZF1, FGF8, FOS, FOSB, FOXO6, GAD2, GADD45B, GADD45GIP1, GAMT, GBX2, GCM1, GDF7, GLI1, GLIPR1, GMNC, GNG8, GP1BB, GPR35, GPR75, GRIK3, GSN, GSX2, GUK1, GZMA, H1-2, H1-3, H1-4, H2AC11, H2AC19, H2AC6, H2AC8, H2BC11, H2BC18, H2BC21, H2BC26, H3C10, H4C5, HES4, HILPDA, HK2, HLF, HMGA2, HMOX1, HMX1, HPCA, HRAS, HSP90AA1, HSPA1A, HSPA1B, HSPA5, HSPA6, HSPB1, HSPH1, IDI1, IER3, IER5L, IFI6, IGDCC3, IGF2BP3, IGFBP2, IGFBP6, IGSF6, IMPG2, IRX1, ISG15, JOSD2, JUN, JUNB, JUND, KDM3A, KIFC2, KLF9, KLLN, LAMTOR4, LGI1, LIN28B, LMNA, LRRC9, LRRN1, LRTM1, LYN, MAFF, MAGEA10, MAP10, MAP3K15, MAP4K1, MAS1, MASP2, MAT2A, MGLL, MIF, MMRN1, MPP4, MRPL23, MRPL54, MS4A10, MSRA, MT-ND1, MT-ND5, MT-ND6, MT1F, MT1X, MT2A, MT3, MTFP1, MX1, MYB, MYL5, MYL6B, MYO3B, MZT2B, NANOG, NBL1, NDST4, NECTIN4, NEUROD2, NFKBIL1, NIM1K, NME2, NOCT, NOL3, NOP53, NPAS4, NR1D1, NR4A1, NTRK1, NUDT12, OAS3, OLFM3, P2RX7, P4HA1, PABPC4L, PAPPA, PARP10, PAX2, PAXX, PCDH20, PCDHA7, PCSK1, PCSK1N, PDK1, PFKFB3, PFKP, PGK1, PHOSPHO2, PIERCE2, PIM1, PIM3, PIPOX, PKM, PKN1, PLP1, PLXNB3, PNP, PNPLA3, POLD4, POLR3B, POMC, PPCDC, PPM1N, PPP1R15A, PPP1R3G, PRKCSH, PRSS51, PRTG, PTGDS, PTH2, PTN, RAB13, RAB3IL1, RAB6D, RAMP1, RASSF1, RASSF7, RAX, RBP1, RBP3, RENBP, REX1BD, RGPD5, RIBC2, RIMBP3C, RND1, RNF103-CHMP3, ROBO3, ROMO1, RPL18, RPL36, RPLP2, RPS15, RPS19BP1, RPS9, RRAD, RTBDN, RTN4RL2, S100B, SACS, SAP30, SAT2, SCAND1, SCRG1, SCUBE3, SCX, SDF2L1, SEMA3B, SERPINA3, SERPINE1, SERPINH1, SERPINI2, SH2D3A, SH3RF2, SIRT6, SLC16A3, SLC17A7, SLC22A9, SLC26A8, SLC2A1, SLC2A3, SLC38A5, SLC3A2, SLC4A2, SLC4A7, SLX1A, SMPDL3B, SNCB, SP8, SPARCL1, SPNS1, SPOCD1, SPP1, SRPK3, ST18, STC1, STC2, STMN4, SULT1E1, TACR3, TBC1D3D, TCEAL9, TCIM, TFAP4, TFEB, THAP2, TIGD4, TM4SF1, TMEM156, TMEM160, TMIE, TMPRSS11B, TMSB10, TNFAIP3, TNFRSF6B, TNIP1, TPD52L1, TPGS1, TPI1, TSLIG3C, TSPAN19, TSPYL2, UBTD1, UBXN1, URB2, USHBP1, USP44, USP51, VAX2, VEGFA, VPS37D, VSTM2B, VTN, WDCP, WDR5B, WNT3A, WSB1, ZFAND2A, ZNF107, ZNF253, ZNF428, ZNF474, ZNF594, ZNF730, ZNF737, ZNF845, ZNHIT1
